Paper: PMC11189200
Source: Rummagene, which extracts columns of genes from supplementary tables. Genes are given as human symbols even where the study used another organism, and not in the table's order.

Column: ppat.1012281.s017.xlsx-list_of_genes_pivot-Gene_Symbol
Genes (924): AADAT, AARSD1, ABHD5, ABI1, ABLIM1, ACAA1, ACAA2, ACADM, ACADSB, ACOX3, ACSF3, ACTB, ADAM9, ADAMTSL5, ADAT1, ADGRB2, ADORA2A, AEBP1, AFF3, AHCY, AHRR, AIRIM, AK9, AKAP13, AKT1, AKT1S1, AKT2, ALDH16A1, ALDH1A2, ALDOA, AMD1, ANAPC1, ANAPC7, ANKLE1, ANKRD11, ANKRD12, ANKRD17, ANKRD28, ANKS6, ANO5, AP3B2, API5, APOBEC3C, APOBEC3D, APOLD1, ARF1, ARF3, ARFGEF1, ARGLU1, ARHGAP21, ARHGDIB, ARHGEF1, ARHGEF18, ARL16, ARL2, ARL6IP1, ARMH4, ARPC1A, ARPC1B, ARPC3, ARPP21, ARSG, ASIC1, ASPRV1, ATF7IP, ATG4B, ATP1A1, ATP1B3, ATP5MG, ATP7A, ATP8B3, ATP9B, ATXN2L, ATXN3, AUTS2, AXIN1, AXIN2, B9D1, BABAM1, BABAM2, BACE2, BAIAP2, BANF1, BANP, BBS1, BBS4, BCL11A, BEND6, BICD1, BLOC1S5, BLOC1S6, BMP2K, BNIP3, BOLA2, BOLA2-SMG1P6, BPGM, BPTF, BRCA1, BTG1, BTN3A1, BUB1B, BUB1B-PAK6, C12orf57, C16orf46, C18orf32, C1D, C2orf15, C5orf24, CALCOCO2, CALM1, CALML4, CAMK4, CAPS2, CARD8, CARS2, CASKIN2, CASP6, CCDC106, CCDC142, CCDC150, CCDC183, CCDC88A, CCDC9, CCNDBP1, CCNL1, CCNY, CCPG1, CCT4, CD226, CD68, CDC42EP2, CDK5RAP3, CELF2, CELSR2, CEP112, CEP250, CEP89, CERT1, CFL1, CHAF1B, CHD4, CHD5, CHD7, CHFR, CHML, CHMP7, CHRNA10, CHRNA9, CHST5, CHTF18, CISD1, CIT, CITED2, CLDN7, CLDND2, CLEC4A, CLMN, CLN6, CMC2, CNN2, CNOT2, COA1, COA4, COG1, COPB2, COPE, COPG1, COPS7B, CORO1B, COTL1, COX8A, CPNE7, CRAMP1, CRLS1, CRPPA, CSNK1E, CSNK1G1, CSRNP2, CST3, CTDNEP1, CTNNBL1, CTNND1, CUL3, CUL4A, CXorf65, CYP51A1, CYREN, CYTH1, CYTH2, DALRD3, DBNDD2, DCAF1, DCAF5, DCAF8, DCTN1, DCTN4, DDB2, DDX46, DDX47, DDX5, DGKG, DIAPH1, DIAPH3, DISC1, DMTF1, DNAAF10, DNAAF4, DNAJB1, DNAJB4, DNAJB6, DNMT1, DPH1, DPP3, DPYSL2, DTX1, DUS2, DYM, E2F7, E2F8, EDEM3, EEF1E1, EFCAB11, EFCAB13, EFCAB14, EGLN3, EIF1, EIF2A, EIF2B3, EIF4A1, EIF4A2, EIF4E3, EIF4G2, ELMO3, ELP1, ENC1, ENSA, ENTPD4, ENY2, EP300, ERCC2, ERO1B, ERVK3-1, ETFB, ETV5, EXOC4, EXOC5, EXOSC3, F8, FABP5, FADS2, FAM117A, FAM234B, FANCC, FAT1, FBXL19, FBXL5, FBXO10, FBXO32, FBXO8, FBXW8, FDXR, FEN1, FERMT3, FHL2, FIBP, FIRRM, FKBP11, FKBP15, FKBP4, FLCN, FLT3LG, FMNL1, FOS, FOSB, FOSL2, FOXN3, FOXP1, FSCN1, FTH1, FUBP1, FXN, FXYD2, FXYD6, FXYD6-FXYD2, G3BP2, GABARAP, GADD45A, GADD45B, GAK, GAPDH, GART, GCNA, GCOM1, GCSH, GET1, GET1-SH3BGR, GFM1, GIMAP1, GIMAP1-GIMAP5, GIMAP5, GIPC2, GIT2, GLB1L3, GLUL, GNAS, GOLGA1, GOLGA3, GPAA1, GPBP1, GRWD1, GVQW3, H2BC18, H2BC6, HDAC10, HDAC9, HERC3, HERPUD1, HEXB, HHIP, HILPDA, HINT1, HMGN2, HNRNPA2B1, HNRNPF, HOMER2, HOMER3, HPGD, HPS3, HSP90AA1, HSPA8, HSPB1, HSPE1, HSPE1-MOB4, HSPH1, HYAL2, IARS2, ID1, IDI1, IFNAR2, IFNAR2-IL10RB, IFRD1, IGFLR1, IKZF2, IL10RB, IL16, IL2RG, IL4I1, ING5, INTS4, INTS6, INTS8, IPO11, IRAK1BP1, IRF1, IRF2, IRGQ, ITFG2, ITGA6, ITGB3, ITIH4, ITSN1, JADE1, JARID2, JMJD8, JPT1, JPT2, JUND, KAT2A, KCNAB2, KCNJ14, KDM2A, KDM3A, KDM5D, KDM6A, KIAA1191, KIF2A, KIN, KLC2, KMT2A, KNTC1, KRIT1, KYAT1, L3MBTL3, LAMTOR5, LANCL2, LAT, LCOR, LCORL, LCP1, LCT, LEF1, LEPR, LEPROT, LIME1, LIPT1, LMBRD1, LOC112694756, LOC128031837, LOC728392, LOXL2, LRCH4, LRP10, LRP11, LRR1, LRRC70, LRRC8C, LRRC8D, LRRD1, LSMEM1, LTBP4, LTV1, LYL1, MACF1, MAGED2, MAP3K20, MAP4K2, MAP6D1, MAPK12, MAT2A, MATR3, MAZ, MBD3, MBD5, MC1R, MCM7, MCM8, ME2, MED15, MED8, METTL23, METTL2B, MFSD11, MGARP, MGAT1, MICAL2, MICOS10, MICOS10-NBL1, MIS18BP1, MKNK2, MLST8, MND1, MOB4, MOCS1, MON1B, MORC3, MORN4, MRPL12, MRPL30, MRPL33, MRPL52, MRPL53, MRPS17, MRPS28, MRPS5, MSH2, MSH3, MSI2, MT1X, MTFR1L, MTRFR, MUSTN1, MUTYH, MVD, MVP, MXD3, MYB, MYCBP2, MYCL, MYL6, MYL6B, MYLIP, MYO5B, MYO7B, MYZAP, N4BP2L1, N4BP2L2, NAA30, NAA38, NABP1, NACA, NANS, NARF, NAV1, NBEAL2, NBL1, NBPF1, NCAPG2, NCOA6, NDRG1, NDUFC1, NDUFV2, NECAP1, NECTIN1, NF1, NFATC3, NIPSNAP1, NIPSNAP2, NISCH, NLRP1, NOAZFP, NOL12, NOP2, NPHP1, NPRL3, NR3C1, NR4A1, NR4A3, NRN1, NRROS, NSD2, NTRK3, NUCLEOLIN, NUDT3, NUDT4, NUMA1, NUP107, NUP214, NUP37, NUP62, NUP98, NUSAP1, NXF1, OAT, OAZ1, OGFOD3, OPN3, ORAI3, OST4, OTUB1, OVCA2, OXA1L, P2RX5, P3H1, PAGR1, PAK6, PALS2, PARL, PASK, PCLAF, PCNX2, PDCD6, PDIA4, PDK1, PDXP, PEAK1, PEDS1, PEDS1-UBE2V1, PELP1, PER1, PEX19, PGAM5, PGGHG, PGK1, PHACTR2, PHB2, PHF19, PHKG2, PHLDB2, PHLPP1, PIGC, PIGU, PIGX, PIK3CA, PIK3CB, PKM, PKN1, PLCG2, PLCXD2, PLD6, PLEKHA8, PLEKHG2, PLS3, PMAIP1, PNKP, PNPO, PNRC1, PODXL, POLA2, POLD1, POLD3, POLG, POLR1D, POLR1E, POLR2M, POLR3C, POM121C, POP1, POR, POU6F1, PPIA, PPIL3, PPM1J, PPM1K, PPP1R1C, PPP1R3E, PPP3R1, PRDX1, PRIM1, PRKACB, PRKAR1A, PRKD2, PROM2, PRPF18, PRPF38A, PRPF40B, PRR11, PRRT2, PTBP3, PTGES3, PTGES3L, PTGES3L-AARSD1, PTGR2, PTMA, PTPN18, PTPRC, PTPRCAP, PTRHD1, PUM1, PXMP2, QRICH1, RAB24, RAB5C, RAB6A, RABGGTB, RABL6, RAET1E, RAG1, RARS2, RASL10A, RASL11B, RAVER2, RBM3, RBM5, RBM6, RBMX, RBPJ, RCCD1, RCHY1, RDH11, RELCH, RER1, RFLNA, RHNO1, RHOC, RIC8A, RMI2, RND1, RNF212, RNF213, RO60, RPL10, RPL13, RPL13A, RPL17, RPL17-C18orf32, RPL18A, RPL22, RPL28, RPL3, RPL30, RPL37, RPL37A, RPS10, RPS10-NUDT3, RPS15A, RPS19, RPS24, RPS6KA5, RPS6KB1, RRM2, RTKN, RUFY2, RUNX1, RWDD3, S1PR2, SAMD12, SAP130, SAP18, SAP25, SAT1, SATB1, SCAI, SCML2, SCNM1, SCNN1D, SDCBP, SDHA, SDK2, SEC14L1, SEC23B, SELENOH, SELENON, SENP3, SEPSECS, SEPTIN1, SEPTIN6, SEPTIN9, SERINC5, SETD9, SF3B3, SGO1, SH3BGR, SH3BP1, SH3GLB2, SHANK1, SHB, SHKBP1, SIGLEC11, SIN3A, SIN3B, SKA2, SLC16A3, SLC1A5, SLC25A10, SLC25A51, SLC2A4RG, SLC35G1, SLC39A10, SLC39A8, SLC3A2, SLC40A1, SLC41A3, SLC4A5, SLC60A2, SLFN5, SMC1B, SMG8, SNRNP25, SNX14, SNX15, SOD1, SON, SOSTDC1, SOX5, SP100, SPAG9, SPAST, SPATA7, SPECC1L, SPG7, SPIB, SPNS1, SPOUT1, SPPL2B, SPTAN1, SQOR, SRCAP, SRP68, SRRM2, SRSF1, SRSF5, SRSF7, SSH1, SSH2, SSTR2, SSU72, STAU2, STIM1, STIMATE, STIMATE-MUSTN1, STK17B, STT3A, STUB1, STX7, SUB1, SUMF2, SUMO2, SUPT5H, SYCE1L, SYNCRIP, SYNE3, SYS1, SZT2, TAF10, TAF1D, TAF4, TAGLN2, TAX1BP3, TBC1D4, TBC1D5, TBL1XR1, TCERG1, TCF25, TCF7, TESK2, TEX54, TFDP1, TFRC, THOC5, TICAM2, TIPE2, TJP2, TLCD4, TLCD4-RWDD3, TMBIM6, TMED3, TMED7, TMED7-TICAM2, TMEM106B, TMEM141, TMEM18, TMEM225B, TMEM231, TMEM265, TMEM41A, TMEM62, TMEM87B, TMEM8B, TMUB1, TMX2, TNFAIP8, TNIP1, TOMM40L, TOMM5, TOR4A, TPD52, TPI1, TPM4, TPP1, TPT1, TPTEP2-CSNK1E, TRAPPC2B, TRIM2, TRIM37, TRIM66, TRIOBP, TRMU, TSNAX, TSPAN14, TTC14, TTC34, TUBA1A, TUBA1B, TUBB3, TUBB4B, TUBGCP3, TULP3, TUSC2, TXNDC5, TYW5, U2AF1L4, UAP1, UBA52, UBB, UBC, UBE2D3, UBE2V1, UBE2W, UBFD1, UBTF, UGGT1, UNKL, UQCR11, UTRN, VAMP2, VANGL1, VIM, VMP1, VTI1B, VWA5A, WARS2, WDPCP, WDR74, WIPF1, WSB1, XRCC1, YBX3, YY1, ZAP70, ZC2HC1B, ZC3HC1, ZFAND5, ZFP36, ZGPAT, ZKSCAN2, ZNF10, ZNF143, ZNF17, ZNF177, ZNF219, ZNF268, ZNF277, ZNF28, ZNF280D, ZNF287, ZNF292, ZNF3, ZNF410, ZNF414, ZNF443, ZNF445, ZNF468, ZNF480, ZNF490, ZNF514, ZNF519, ZNF544, ZNF547, ZNF548, ZNF551, ZNF559, ZNF559-ZNF177, ZNF563, ZNF564, ZNF580, ZNF581, ZNF586, ZNF587, ZNF587B, ZNF605, ZNF627, ZNF638, ZNF655, ZNF664, ZNF705A, ZNF709, ZNF713, ZNF749, ZNF776, ZNF799, ZNF8, ZNG1A, ZSCAN2, ZSCAN30

Column: ppat.1012281.s017.xlsx-Sheet1-Gene_Symbol
Genes (921): AADAT, AARSD1, ABHD5, ABI1, ABLIM1, ACAA1, ACAA2, ACADM, ACADSB, ACOX3, ACSF3, ACTB, ADAM9, ADAMTSL5, ADAT1, ADGRB2, ADORA2A, AEBP1, AFF3, AHCY, AHRR, AIRIM, AK9, AKAP13, AKT1, AKT1S1, AKT2, ALDH16A1, ALDH1A2, ALDOA, AMD1, ANAPC1, ANAPC7, ANKLE1, ANKRD11, ANKRD12, ANKRD17, ANKRD28, ANKS6, ANO5, AP3B2, API5, APOBEC3C, APOBEC3D, APOLD1, ARF1, ARF3, ARFGEF1, ARGLU1, ARHGAP21, ARHGDIB, ARHGEF1, ARHGEF18, ARL16, ARL2, ARL6IP1, ARMH4, ARPC1A, ARPC1B, ARPC3, ARPP21, ARSG, ASIC1, ASPRV1, ATF7IP, ATG4B, ATP1A1, ATP1B3, ATP5MG, ATP7A, ATP8B3, ATP9B, ATXN2L, ATXN3, AUTS2, AXIN1, AXIN2, B9D1, BABAM1, BABAM2, BACE2, BAIAP2, BANF1, BANP, BBS1, BBS4, BCL11A, BEND6, BICD1, BLOC1S5, BLOC1S6, BMP2K, BNIP3, BOLA2, BOLA2-SMG1P6, BPGM, BPTF, BRCA1, BTG1, BTN3A1, BUB1B, BUB1B-PAK6, C12orf57, C16orf46, C18orf32, C1D, C2orf15, C5orf24, CALCOCO2, CALM1, CALML4, CAMK4, CAPS2, CARD8, CARS2, CASKIN2, CASP6, CCDC106, CCDC142, CCDC150, CCDC183, CCDC88A, CCDC9, CCNDBP1, CCNL1, CCNY, CCPG1, CCT4, CD226, CD68, CDC42EP2, CDK5RAP3, CELF2, CELSR2, CEP112, CEP250, CEP89, CERT1, CFL1, CHAF1B, CHD4, CHD5, CHD7, CHFR, CHML, CHMP7, CHRNA10, CHRNA9, CHST5, CHTF18, CISD1, CIT, CITED2, CLDN7, CLDND2, CLEC4A, CLMN, CLN6, CMC2, CNN2, CNOT2, COA1, COA4, COG1, COPB2, COPE, COPG1, COPS7B, CORO1B, COTL1, COX8A, CPNE7, CRAMP1, CRLS1, CRPPA, CSNK1E, CSNK1G1, CSRNP2, CST3, CTDNEP1, CTNNBL1, CTNND1, CUL3, CUL4A, CXorf65, CYP51A1, CYREN, CYTH1, CYTH2, DALRD3, DBNDD2, DCAF1, DCAF5, DCAF8, DCTN1, DCTN4, DDB2, DDX46, DDX47, DDX5, DGKG, DIAPH1, DIAPH3, DISC1, DMTF1, DNAAF10, DNAAF4, DNAJB1, DNAJB4, DNAJB6, DNMT1, DPH1, DPP3, DPYSL2, DTX1, DUS2, DYM, E2F7, E2F8, EDEM3, EEF1E1, EFCAB11, EFCAB13, EFCAB14, EGLN3, EIF1, EIF2A, EIF2B3, EIF4A1, EIF4A2, EIF4E3, EIF4G2, ELMO3, ELP1, ENC1, ENSA, ENTPD4, ENY2, EP300, ERCC2, ERO1B, ERVK3-1, ETFB, ETV5, EXOC4, EXOC5, EXOSC3, F8, FABP5, FADS2, FAM117A, FAM234B, FANCC, FAT1, FBXL19, FBXL5, FBXO10, FBXO32, FBXO8, FBXW8, FDXR, FEN1, FERMT3, FHL2, FIBP, FIRRM, FKBP11, FKBP15, FKBP4, FLCN, FLT3LG, FMNL1, FOS, FOSB, FOSL2, FOXN3, FOXP1, FSCN1, FTH1, FUBP1, FXN, FXYD2, FXYD6, FXYD6-FXYD2, G3BP2, GABARAP, GADD45A, GADD45B, GAK, GAPDH, GART, GCNA, GCOM1, GCSH, GET1, GET1-SH3BGR, GFM1, GIMAP1, GIMAP1-GIMAP5, GIMAP5, GIPC2, GIT2, GLB1L3, GLUL, GNAS, GOLGA1, GOLGA3, GPAA1, GPBP1, GRWD1, GVQW3, H2BC18, H2BC6, HDAC10, HDAC9, HERC3, HERPUD1, HEXB, HHIP, HILPDA, HINT1, HMGN2, HNRNPA2B1, HNRNPF, HOMER2, HOMER3, HPGD, HPS3, HSP90AA1, HSPA8, HSPB1, HSPE1, HSPE1-MOB4, HSPH1, HYAL2, IARS2, ID1, IDI1, IFNAR2, IFNAR2-IL10RB, IFRD1, IGFLR1, IKZF2, IL10RB, IL16, IL2RG, IL4I1, ING5, INTS4, INTS6, INTS8, IPO11, IRAK1BP1, IRF1, IRF2, IRGQ, ITFG2, ITGA6, ITGB3, ITIH4, ITSN1, JADE1, JARID2, JMJD8, JPT1, JPT2, JUND, KAT2A, KCNAB2, KCNJ14, KDM2A, KDM3A, KDM5D, KDM6A, KIAA1191, KIF2A, KIN, KLC2, KMT2A, KNTC1, KRIT1, KYAT1, L3MBTL3, LAMTOR5, LANCL2, LAT, LCOR, LCORL, LCP1, LCT, LEF1, LEPR, LEPROT, LIME1, LIPT1, LMBRD1, LOXL2, LRCH4, LRP10, LRP11, LRR1, LRRC70, LRRC8C, LRRC8D, LRRD1, LSMEM1, LTBP4, LTV1, LYL1, MACF1, MAGED2, MAP3K20, MAP4K2, MAP6D1, MAPK12, MAT2A, MATR3, MAZ, MBD3, MBD5, MC1R, MCM7, MCM8, ME2, MED15, MED8, METTL23, METTL2B, MFSD11, MGARP, MGAT1, MICAL2, MICOS10, MICOS10-NBL1, MIS18BP1, MKNK2, MLST8, MND1, MOB4, MOCS1, MON1B, MORC3, MORN4, MRPL12, MRPL30, MRPL33, MRPL52, MRPL53, MRPS17, MRPS28, MRPS5, MSH2, MSH3, MSI2, MT1X, MTFR1L, MTRFR, MUSTN1, MUTYH, MVD, MVP, MXD3, MYB, MYCBP2, MYCL, MYL6, MYL6B, MYLIP, MYO5B, MYO7B, MYZAP, N4BP2L1, N4BP2L2, NAA30, NAA38, NABP1, NACA, NANS, NARF, NAV1, NBEAL2, NBL1, NBPF1, NCAPG2, NCOA6, NDRG1, NDUFC1, NDUFV2, NECAP1, NECTIN1, NF1, NFATC3, NIPSNAP1, NIPSNAP2, NISCH, NLRP1, NOAZFP, NOL12, NOP2, NPHP1, NPRL3, NR3C1, NR4A1, NR4A3, NRN1, NRROS, NSD2, NTRK3, NUCLEOLIN, NUDT3, NUDT4, NUMA1, NUP107, NUP214, NUP37, NUP62, NUP98, NUSAP1, NXF1, OAT, OAZ1, OGFOD3, OPN3, ORAI3, OST4, OTUB1, OVCA2, OXA1L, P2RX5, P3H1, PAGR1, PAK6, PALS2, PARL, PASK, PCLAF, PCNX2, PDCD6, PDIA4, PDK1, PDXP, PEAK1, PEDS1, PEDS1-UBE2V1, PELP1, PER1, PEX19, PGAM5, PGGHG, PGK1, PHACTR2, PHB2, PHF19, PHKG2, PHLDB2, PHLPP1, PIGC, PIGU, PIGX, PIK3CA, PIK3CB, PKM, PKN1, PLCG2, PLCXD2, PLD6, PLEKHA8, PLEKHG2, PLS3, PMAIP1, PNKP, PNPO, PNRC1, PODXL, POLA2, POLD1, POLD3, POLG, POLR1D, POLR1E, POLR2M, POLR3C, POM121C, POP1, POR, POU6F1, PPIA, PPIL3, PPM1J, PPM1K, PPP1R1C, PPP1R3E, PPP3R1, PRDX1, PRIM1, PRKACB, PRKAR1A, PRKD2, PROM2, PRPF18, PRPF38A, PRPF40B, PRR11, PRRT2, PTBP3, PTGES3, PTGES3L, PTGES3L-AARSD1, PTGR2, PTMA, PTPN18, PTPRC, PTPRCAP, PTRHD1, PUM1, PXMP2, QRICH1, RAB24, RAB5C, RAB6A, RABGGTB, RABL6, RAET1E, RAG1, RARS2, RASL10A, RASL11B, RAVER2, RBM3, RBM5, RBM6, RBMX, RBPJ, RCCD1, RCHY1, RDH11, RELCH, RER1, RFLNA, RHNO1, RHOC, RIC8A, RMI2, RND1, RNF212, RNF213, RO60, RPL10, RPL13, RPL13A, RPL17, RPL17-C18orf32, RPL18A, RPL22, RPL28, RPL3, RPL30, RPL37, RPL37A, RPS10, RPS10-NUDT3, RPS15A, RPS19, RPS24, RPS6KA5, RPS6KB1, RRM2, RTKN, RUFY2, RUNX1, RWDD3, S1PR2, SAMD12, SAP130, SAP18, SAP25, SAT1, SATB1, SCAI, SCML2, SCNM1, SCNN1D, SDCBP, SDHA, SDK2, SEC14L1, SEC23B, SELENOH, SELENON, SENP3, SEPSECS, SEPTIN1, SEPTIN6, SEPTIN9, SERINC5, SETD9, SF3B3, SGO1, SH3BGR, SH3BP1, SH3GLB2, SHANK1, SHB, SHKBP1, SIGLEC11, SIN3A, SIN3B, SKA2, SLC16A3, SLC1A5, SLC25A10, SLC25A51, SLC2A4RG, SLC35G1, SLC39A10, SLC39A8, SLC3A2, SLC40A1, SLC41A3, SLC4A5, SLC60A2, SLFN5, SMC1B, SMG8, SNRNP25, SNX14, SNX15, SOD1, SON, SOSTDC1, SOX5, SP100, SPAG9, SPAST, SPATA7, SPECC1L, SPG7, SPIB, SPNS1, SPOUT1, SPPL2B, SPTAN1, SQOR, SRCAP, SRP68, SRRM2, SRSF1, SRSF5, SRSF7, SSH1, SSH2, SSTR2, SSU72, STAU2, STIM1, STIMATE, STIMATE-MUSTN1, STK17B, STT3A, STUB1, STX7, SUB1, SUMF2, SUMO2, SUPT5H, SYCE1L, SYNCRIP, SYNE3, SYS1, SZT2, TAF10, TAF1D, TAF4, TAGLN2, TAX1BP3, TBC1D4, TBC1D5, TBL1XR1, TCERG1, TCF25, TCF7, TESK2, TEX54, TFDP1, TFRC, THOC5, TICAM2, TIPE2, TJP2, TLCD4, TLCD4-RWDD3, TMBIM6, TMED3, TMED7, TMED7-TICAM2, TMEM106B, TMEM141, TMEM18, TMEM225B, TMEM231, TMEM265, TMEM41A, TMEM62, TMEM87B, TMEM8B, TMUB1, TMX2, TNFAIP8, TNIP1, TOMM40L, TOMM5, TOR4A, TPD52, TPI1, TPM4, TPP1, TPT1, TPTEP2-CSNK1E, TRAPPC2B, TRIM2, TRIM37, TRIM66, TRIOBP, TRMU, TSNAX, TSPAN14, TTC14, TTC34, TUBA1A, TUBA1B, TUBB3, TUBB4B, TUBGCP3, TULP3, TUSC2, TXNDC5, TYW5, U2AF1L4, UAP1, UBA52, UBB, UBC, UBE2D3, UBE2V1, UBE2W, UBFD1, UBTF, UGGT1, UNKL, UQCR11, UTRN, VAMP2, VANGL1, VIM, VMP1, VTI1B, VWA5A, WARS2, WDPCP, WDR74, WIPF1, WSB1, XRCC1, YBX3, YY1, ZAP70, ZC2HC1B, ZC3HC1, ZFAND5, ZFP36, ZGPAT, ZKSCAN2, ZNF10, ZNF143, ZNF17, ZNF177, ZNF219, ZNF268, ZNF277, ZNF28, ZNF280D, ZNF287, ZNF292, ZNF3, ZNF410, ZNF414, ZNF443, ZNF445, ZNF468, ZNF480, ZNF490, ZNF514, ZNF519, ZNF544, ZNF547, ZNF548, ZNF551, ZNF559, ZNF559-ZNF177, ZNF563, ZNF564, ZNF580, ZNF581, ZNF586, ZNF587, ZNF587B, ZNF605, ZNF627, ZNF638, ZNF655, ZNF664, ZNF705A, ZNF709, ZNF713, ZNF749, ZNF776, ZNF799, ZNF8, ZNG1A, ZSCAN2, ZSCAN30
